Paper: PMC8004665
Source: Rummagene, which extracts columns of genes from supplementary tables. Genes are given as human symbols even where the study used another organism, and not in the table's order.

Column: ijms-22-03222.nxml--Gene
Caption: musculus, Gallus gallus, Xenopus tropicalis, Danio rerio, Ciona intestinalis, Mizuhopecten yessoensis, and Crassostrea virginica (**Table 1**)  Copy Numbers of TRP Genes in C. gigas and Other Representative Species. Information of TRP Genes from Several Other Representative Vertebrate and Invertebrate Species Were Retrieved from NCBI Database (Assembly: cgigas_uk_roslin_v1, with accession of GCA_902806645.1). Abbreviations: Hsa, Homo sapiens; Mmu, Mus musculus, Gga, Gallus gallus; Xtr, Xenopus tropicalis; Dre, Danio rerio; Cin, Ciona intestinalis; Mye, Mizuhopecten yessoensis; Cvi, Crassostrea virginica; and Cgi, Crassostrea gigasTRPA1TRPC1TRPC2TRPC3TRPC4TRPC5TRPC6TRPC7TRPM1TRPM2TRPM3TRPM4TRPM5TRPM6TRPM7TRPM8TRPNTRPV1TRPV2TRPV3TRPV4TRPV5TRPV6
Genes (21): TRPA1 TRPC1 TRPC3 TRPC4 TRPC5 TRPC6 TRPC7 TRPM1 TRPM2 TRPM3 TRPM4 TRPM5 TRPM6 TRPM7 TRPM8 TRPV1 TRPV2 TRPV3 TRPV4 TRPV5 TRPV6
